Paper: PMC7256444
Gene lists read by software from the paper's tables and supplementary files (Rummagene). Names were converted to human gene symbols, whatever the organism studied; row order is not kept.

Column: main.nxml--Unnamed_1
Caption: [CNVs], followed by HAKAI (4%), YTHDF3 (3.4%), IGF2BP1 (3.4%), and ALKBH5 (2.7%) (Figure 1A; **Table 1**)  Different Genetic Alteration Patterns of m6A Regulators in PAAD Samples (n = 149)Truncating MutationMETTL3METTL14METTL16WTAPRBM15RBM15BHAKAIVIRMAZC3H13FTOALKBH5YTHDC1YTHDC2YTHDF1YTHDF2YTHDF3IGF2BP1IGF2BP2IGF2BP3
Genes (19): ALKBH5, CBLL1, FTO, IGF2BP1, IGF2BP2, IGF2BP3, METTL14, METTL16, METTL3, RBM15, RBM15B, VIRMA, WTAP, YTHDC1, YTHDC2, YTHDF1, YTHDF2, YTHDF3, ZC3H13
